Paper: PMC11765561
Source: Rummagene, which extracts columns of genes from supplementary tables. Genes are given as human symbols even where the study used another organism, and not in the table's order.

Column: ijms-26-00627.nxml-Table_2-Gene_Name
Genes (34): CLEC4E S100A8 IFITM2 ANXA3 MED23 S100A9 KCNJ2 RAD23B STXBP2 TLR8 DYNC1LI1 STOM MATR3 RCBTB2 SH3GLB1 VPS72 JPT1 SRPK1 ELP3 FLOT2 RPS27A HDLBP FCGR2A MAPKAP1 ZNF512 FKBP5 PRR13 RASGRP4 GCA HCK RBM47 LUC7L2 TTN ARID4B
